Paper: PMC5045035
Gene lists read by software from the paper's tables and supplementary files (Rummagene). Names were converted to human gene symbols, whatever the organism studied; row order is not kept.

Column: nihms784630.nxml--Gene_s_studied
Caption: 10 studies were done on humans while 21 studies were conducted on animal models (**Table 1**)  Human studiesMMP1MMP3MMP9ANKHESR1ADAMTS-5HLA-DRB1FGF2APOL3APPCCDC81EXT2FRMD4AFSTL4LOC100506274MRC2N4BP1OXR1PCSK5SLC24A4THRBTPSAN9ULK4ZNF618TNFMAOA
Genes (9): APOL3 ADAMTS5 HLA-DRB1 FGF2 ESR1 TNF MAOA MMP1 ANKH
